Paper: PMC11379036
Source: Rummagene, which extracts columns of genes from supplementary tables. Genes are given as human symbols even where the study used another organism, and not in the table's order.

Column: dmso-17-3249.nxml-Table_2-Gene_name
Genes (7): ALB, CASP3, CCL2, HMOX1, ICAM1, MYC, TP53
